Paper: PMC8512556
Gene lists read by software from the paper's tables and supplementary files (Rummagene). Names were converted to human gene symbols, whatever the organism studied; row order is not kept.

Column: main.nxml--Gene_Locus
Caption: further by colocalization analyses or Mendelian randomization (MR). We discuss currently relevant GWAS loci (**Table 1**)  Genome wide association studies (GWAS) on COVID-19SLC6A20, LZTFL1,CCR9, FYCO1, CXCR6 and XCR1SLC6A20, LZTFL1, CCR9, FYCO1, CXCR6 and XCR1ABOIFNAR2OAS3; OAS1OAS1DPP9ICAM5/TYK2TYK2HLA-GCCHCR1HLA-DPB1ACE2MUC5B⁎⁎FOXP4
Genes (10): CCHCR1 HLA-G TYK2 DPP9 ACE2 OAS1 IFNAR2 FOXP4 ABO HLA-DPB1
